Paper: PMC12721125 (part 101 of 164)
Source: Rummagene, which extracts columns of genes from supplementary tables. Genes are given as human symbols even where the study used another organism, and not in the table's order.

Column: peerj-13-20467-s006.xlsx-c5_go_v2023_2_Hs_symbols-Unnamed_361
Genes (471): IFNL1, DYNAP, MAP2K6, QKI, NR1D1, TSPO, STK26, HOXA13, INPP4B, SESTD1, ERCC6, KLHL25, SCN5A, IL2RG, SLC26A9, SPACA6, RAB11A, CXCL12, PDX1, HSP90AA1, RALBP1, OR10T2, SMO, LIF, MTPN, MCOLN3, COX4I1, HILPDA, COQ8A, CARS2, RNF125, KRT38, MAPK15, STX4, LRP1, FIGNL1, CHMP1B, SERP1, IPO7, INHBA, FABP3, RAB11FIP3, MYO3A, IER3IP1, KCTD5, HFE, SPG11, MT-ATP8, FBLN1, GPR61, FAIM, OR4S1, SLC16A1, HNRNPD, NDEL1, SERPINA5, EME2, HEY1, MAP2K5, TSC2, DNAJC15, PFKP, RNF13, DLL1, GJA1, LYPD6B, RFX5, PTN, PNOC, SPTLC2, DIAPH2, DMRTC2, TPRN, RUBCN, PCDHAC2, GPR151, NEUROG3, GPR35, INSIG1, LAMB1, PRICKLE1, MTOR, LGR4, SLC35F6, PGAM2, POLR2M, PTPRN2, KIF5A, ZW10, SOCS1, SEMA4D, RIGI, TRMT10A, TRPM4, TMTC4, GINS4, YWHAH, KCTD13, CXADR, NDUFB6, IL12A, CTSH, GATA6, GABRR2, RFC2, SMARCD1, NLRP3, LTBP4, NSUN2, KLHL6, NEB, MAP1S, MSGN1, MTX2, GHITM, CRIPTO, RAET1G, PDE8A, PLA2G2A, IL36RN, RAPGEF2, FOXQ1, RARA, PAK2, TBX21, UBE2Z, RPS6, HPS6, SLC44A1, PABPN1L, MORC2, RND2, HDAC6, MARF1, RAPGEF4, CHD7, HEXB, RAG2, DIO3, SEMA4B, RARG, GFI1, EGR2, CYSLTR1, DLG5, DCAF1, DBH, KCNA5, FURIN, ISCU, HGS, P2RX4, SLC4A1, LRP1B, WHR1, NET1, OVGP1, EXOSC3, SMURF1, CTDSPL, MIF, SEMG1, HMOX1, SLC12A5, ROCK2, NF1, LYST, TBK1, SPI1, ZC3HAV1, FGF18, FOXI2, STAM, NLRP12, CSF1R, GDI1, FNIP1, WNK3, GCLC, SNRPB2, TYK2, TBC1D2, ESPL1, CPT1C, CYP26A1, LPCAT1, FGFR2, GPSM2, GJB6, OTUD4, PSEN1, PARK7, PRIMPOL, KLHL22, JMJD8, TNS2, INSM1, MICU1, FOXF2, SLC8A1, NLGN3, EDEM3, RINT1, SART1, SFR1, MBLAC1, RAB3GAP2, NUDT9, KCNV1, MAPK11, RAPGEF1, PRKAA1, PIDD1, SULT2A1, PELI1, PRMT5, KATNB1, STK11, SLC26A2, KLF2, USP50, TREM2, CYP1B1, DCDC2, ETV5, HARBI1, NLGN4X, FGFBP1, NRARP, SVOP, NAA50, HDAC8, SERPINB12, NOX4, TRIM71, SCN2B, MAP2K1, PTK2, CSK, SMAD3, DTNB, NOD2, NME4, OR5D13, ZCCHC17, IKZF2, TRIOBP, STRIT1, OR10X1, SAXO1, NABP1, LEPR, SULT2B1, GIGYF2, DAB2, TNFSF13, WDR1, PANK1, SUCLG2, SERPINB1, FOXP4, SLC43A2, GPR108, GJB3, FAM3A, FZD4, ZDHHC15, ZMIZ1, DOCK3, FARP2, MYD88, PRL, DENND1C, TPP1, COPG1, NOS1, ZDHHC2, MFHAS1, NDE1, DRD1, RGS11, LRRC55, TLR1, H2AC20, GRK2, INS, TFIP11, AFG2B, PDLIM1, COL6A1, FAM209B, IFT20, OR5AP2, EIF3D, FOXK2, PRKCQ, PTPRD, IL17F, FZD5, MOGAT3, MESP2, CRELD2, GSK3B, EZR, CTSC, HTR2B, RRAS, SIGLEC10, PLA2G7, KRT6B, JUNB, RAB3A, USP6NL, NME1, FZD8, LYN, FLRT3, HLA-DMB, HPS3, EPHB1, ITGA11, GAL, SLC19A1, DDIT3, SDC4, TLR8, ITGAM, TNFAIP3, TRIM38, OLIG1, PYCARD, MAMLD1, SLC7A5, NMNAT1, HSPA9, HES1, DSG1, ERLIN1, UGT1A1, NOX5, NTAN1, PAN3, GRIN2B, CTNNA2, EDN1, TMEM135, ICAM3, EIF2AK1, SOX17, RBP1, TBR1, FITM2, DEGS2, ILDR2, PIWIL4, HOOK1, CRACD, LARP4, HTR2A, THBS4, RGPD3, WAS, GPR4, HPX, SASS6, GNB4, TRIM28, MAP3K10, EPS8L3, SPTBN2, OR5M3, NPPC, GINS2, CX3CL1, PPARD, OSMR, SCN4B, IKBKB, STXBP5, SOD1, PIAS1, SMARCA2, STRADA, PRKCE, OR6C68, SLITRK2, MRPL23, IQGAP2, ISL1, FOXJ2, SRGAP2, TXNIP, LAMB2, CLIC4, DEFB126, DCSTAMP, SMOX, RFPL4A, TTLL6, TWF2, SIRT1, LMNA, MT3, SLC5A11, MFAP2, ITPR3, DYNC2LI1, DNAJC5, TTLL1, PRKCB, ELP6, POSTN, ULBP1, GNA15, TIPIN, TNFSF4, EGR1, KLK3, PINK1, MGLL, GMCL2, LMCD1, JMJD1C, KCTD12, IL7R, PAFAH1B1, SLC45A3, SMYD1, PPIB, GABRE, RAD1, KCND2, S1PR2, MINK1, DEFB109B, CLN5, DVL3, GPC3, PHOX2B, IL15, PRKACA, STX8, MED6, RNF14, ESYT1, MBP, FSTL4, KCNH1, PCM1, PAK3, NOD1, COL4A3, IL2, PLA2G5, TFRC, PDE2A, LBH, POTEE, GCLM, PRLH, HSPD1, GRIN1, SLC9B2, RPS7, GNG8, DAD1, NOMO3, SLC24A1, KNSTRN, RAB21, SRPK1

Column: peerj-13-20467-s006.xlsx-c5_go_v2023_2_Hs_symbols-Unnamed_362
Genes (483): SCN5A, MIMS2, WDTC1, NR1D2, HGSNAT, MACROH2A1, GDNF, THY1, DNAJC6, MAS1, MT-CO1, EGR3, PAIP1, HTR2C, THOC1, PGAM1, HPS4, NOX1, MAGEA3, DDIT4, FKBP1B, RNF144A, UMOD, LPCAT2, SPACDR, TTLL4, HEY2, LIF, FGFR1, ESYT2, GPR20, SMAD4, ZDHHC15, SEMG2, EDN3, STK3, SCN7A, OTOP1, KATNBL1, RPS7, GPR152, ZER1, INAVA, RPH3AL, GCNT1, MMP2, G3BP1, KCNIP2, TEK, SLITRK4, RIOK2, PDGFB, SFRP1, PDLIM2, MFN2, DAB2, LRRK2, IL36B, GAS6, RGPD4, PTPRS, SIAH2, SLC45A4, ERC2, SERPINB12, NMNAT2, OR10V1, EIF3E, MAP3K10, FGF2, SBDS, RAPGEF5, TPP2, DDIT3, PRKCH, PCMTD1, DYNAP, RASGRP1, JAZF1, DAG1, TRMT10B, IL37, TBKBP1, CXADR, EDN2, COLEC11, WFS1, PGM3, COL6A2, DAB2IP, PRKCA, IFT52, SCN3A, MPHOSPH8, GAA, CTF1, FUT4, P2RX7, PROK1, KIF5B, TTLL7, GPD1, EPN1, RAB11FIP5, CXCL1, FABP5, UXS1, LILRA2, TBC1D20, ICAM5, ERLIN2, HHLA2, CTSD, CX3CR1, MTSS1, ZFP36, MDK, COPG2, CRIPT, SLC34A1, RFPL4AL1, NEXN, DRD2, KRT39, NOX4, MAPK8, RGN, EEF1A1, CLN3, DIP2A, OAT, NMU, ITGB1, KLK3, PARP1, OCA2, UCHL5, DIAPH3, HYAL2, GNAQ, PANK2, MAPK14, NUDC, KCND3, SMYD3, ERCC8, WNK4, LEMD2, CRHBP, UFL1, SIRPA, GCLM, GPRC5B, PRICKLE2, MSX1, FOXR1, KDM6A, ECT2, PRKAA2, IKZF3, NDUFB7, KCNV2, FAIM2, FUT9, SEMA5A, PLD3, SPINK5, DCAF10, PRKCB, PLA2G5, FOXH1, ZDHHC20, MYO3B, NPPA, CSNK2A2, HSPB1, TMC1, PLB1, TRIT1, LYN, SMPD1, TIPRL, KCTD16, NPR2, GTF2B, DYNC1I1, HK3, ZWILCH, SPTBN4, CSF3R, RIOK3, DCDC2B, PELI2, NLRP2B, RAPGEF2, IKBKE, GJB4, DSG2, GSPT1, SLC5A12, DNAJA3, SULT1A1, CTNNB1, SOX2, TRIM11, TMEM215, KCTD21, TMEM250, POTEF, NEBL, PRKCE, DENND5A, SMARCA4, CLIC5, DHCR24, IL12B, EGR2, GNPAT, HDGFL2, SOCS5, CLN6, NLRP7, GPR62, KRT13, ZCCHC7, LRP2, CPT2, ITGA2, STAM2, SESTD1, KCNH2, NLGN4X, MRPL24, IFNL2, DEFB110, IPO5, ITGB3, CASK, FIGNL2, OR6C70, SERPINB13, SLC7A8, SRPX2, STOX1, SMARCD2, KAT2B, VAV1, SLC6A4, MAPK12, CHD8, GABRR3, PPARG, CHMP2A, DNA2, OR4S2, CYP4F22, OLIG2, H2AC21, ULBP2, GABRG1, RUBCNL, PICALM, PRDX1, TLR10, SOCS2, ICOSLG, CXCL17, OTUD5, RAC1, LARGE1, SEMA4C, STX5, SLC24A4, GINS3, GJB7, MAP2, MVB12A, RGS12, HSPD1, PRKCD, SYN1, HASPIN, OR5AR1, MICU2, IL16, INSIG2, SRPK2, IFRD1, RFC3, RCC2, TBX19, IL17RD, SNAI1, TNFRSF21, HMOX2, MBNL1, MACC1, GJA10, VASP, HNF1B, INS, SLC36A1, PDLIM5, HNF4A, PARD3, IQGAP3, FBXW7, MID1, NGF, TRPV4, SLC43A3, HSP90AA1, RAB3B, RNF26, LATS1, TRIM5, HLA-DOA, DNAJC19, IL2, GFI1B, FASLG, GSK3A, SPAG1, SUMO1, RAB22A, TP53BP1, NEDD1, DBN1, PIM2, SPG7, RRAS2, KLHL4, LRGUK, SMAD5, IL20RB, PANO1, ISLR2, PTGES3, TGFB1, SLC16A10, RAD17, COX4I2, NFATC4, PASK, HMGB2, FOXJ1, ENC1, PRKACA, HPSE, TSHR, KRT6C, SIRT2, NT5C, EXOSC4, SYK, TRADD, MTOR, SLC8A3, MAP2K2, INPP5D, FOXL1, DYNLL1, IMPDH2, PIK3CA, TNIP1, NUB1, IPO8, DTNBP1, GRB2, LARP4B, TNFRSF12A, RRP1B, GNRH1, NPC1, JMJD6, SYNJ1, RARA, HDGFL3, DDO, CTSK, MFSD2B, FNIP2, DENND2A, PELP1, EVI2B, RFXANK, PRKD1, KLK5, PTCH1, NABP2, DOCK4, HNRNPU, HSP90AB1, MVD, FOXO1, MGARP, CRIPTO3, GIPC1, ERBB2, SLC24A1, COQ8B, OR10Z1, LTK, IL9, FKRP, SDCBP, LRP5, LMO1, NNT, SART3, TAT, SLC44A2, TRIM3, SPDL1, PLCB1, SRD5A3, GNGT1, POLR2M, F11R, SCN10A, EVI5, GADD45A, DLL1, PROX1, SLC1A2, MFAP4, HES2, PDE3A, SEMA4F, TNS3, EML3, GJA1, NOB1, MAP3K20, NDN, HOOK2, OR5D14, CYP26B1, KLF3, PAWR, TBX3, RAB7A, STRADB, HOXA2, NOD2, SLC28A1, RAX, FASTKD2, ZMIZ2, SAXO2, PTPRF, JUP, RBP2, GPR151, IRS1, PYDC1, MYH9, GRAMD2A, EIF2AK3, PISD, GRM6, RAET1L, PRKCG, MAP3K11, TTN, PTPRA, GBA1, FLT1, POU2AF1, SYNDIG1, PTPN11, TNFSF13B, TTC36, OR5M8, RAD21, MED7, PACSIN3, SNRPC, RARRES2, SOD2, RNF157, FOXQ1, MOSPD1

Column: peerj-13-20467-s006.xlsx-c5_go_v2023_2_Hs_symbols-Unnamed_363
Genes (484): HEYL, VIL1, GABRG2, FOXS1, GNGT2, ROBO1, OGDH, SLC39A6, HPS5, RAB23, SOD2, GJD4, NPM1, INS, HLA-B, SCAP, MBNL2, FCGR1A, FZD1, SIN3A, PAFAH1B2, KANSL1, MYO1D, VAMP2, GPLD1, PARD3B, PRKCE, HES3, ZNF451, OTUD6A, HOXA1, PRKCD, NREP, GPR3, OLIG3, GIGYF2, DDR2, FGF6, EIF4G1, POU2F2, MAPK13, FOXR1, ULBP3, TRIM32, MAOB, DOCK5, INSR, MAPK1, IFT80, FYN, INHA, TBX5, TSC1, IL18, GINS4, LASP1, MICU3, LDB1, SOX30, TESK1, PTPRO, FOXN1, CTSE, SOSTDC1, IKZF4, SERPINE1, HSPA1L, ZFP36L1, PCNT, DIP2B, DENND2B, TRIM31, SERPINB2, RAC1, MSX2, SMTNL1, MANF, ITGB1, TNFSF4, HTR6, PDPK1, SLC7A11, TRAK1, MAPK7, IPO9, ZFAND2A, CSNK1A1, DCAF11, PIM3, NEK8, SPAG16, FKBP4, HSPB2, GORASP2, FANCL, IAPP, CXXC5, ESYT3, SLC44A4, MICA, CRYZL2P-SEC16B, RTN4, PRELP, MARCO, MFAP5, NR1H2, FRRS1, EDA, TAOK2, SLC36A2, PRKD1, LRP3, DERL1, KCNE1, CTAGE1, PPM1F, NUDT15, SLC29A1, EID2B, RTRAF, PGAM2, COMP, KLF4, SLIT2, RAD50, KNSTRN, MICAL1, FKTN, GSPT2, DCC, TBC1D21, PITRM1, PRKCQ, MRFAP1L2, FLNA, SRPK3, IL11, TNFSF10, TMEM123, STAT1, H2AC25, HRG, MAP3K13, CLIC6, PROK2, DNAJB9, GABBR1, DDRGK1, CLRN1, EXOSC5, OR5M9, NACC2, CLN8, INPP5E, CTSL, GSX1, IL17A, HTR4, PRKAR1A, OR5D16, NOCT, GFRA3, GJB3, NDRG4, GJC1, MYO1C, SMAD5, LATS2, PPP1CA, TBX3, RBP4, HLA-DOB, NOD2, RNASEH2B, MFNG, GAPDH, LSM10, PDLIM3, PTPRD, KLK7, MUSK, RAB11B, MVK, SYNJ1, SYAP1, COX5A, HOXA11, PBK, NAF1, SERPINB6, MRPL27, KDM6B, SOCS6, HIP1, NLGN4Y, HID1, FLT4, UCN, DYNC1LI1, SLC16A11, DNM2, NPPB, PLCB1, SOBP, TMEM67, RFC4, KBTBD13, ERCC1, RPS8, SYN2, TRMO, MITF, TIRAP, GNB5, SCN11A, TESC, FOXJ2, GATA3, RASGRP1, IDO1, NFE2L2, FOXI3, GRAP2, PDE4B, RAC3, RAB3C, SLC7A9, DNM1, SLAMF8, JMJD6, KCNH3, HIPK2, OR5AS1, RGPD5, MED8, LILRA4, OR4X1, RBPJ, OTUD4, HOMER1, PINK1, GPM6B, RAD21, KIT, KRT17, OR11A1, MID2, LMO4, TNFSF14, NLRP3, NCK1, SSPN, PARP10, IRS2, RGS19, SEMA4D, NOA1, DDIT4, FGR, DYNLL2, ZWINT, MAGI2, IFNL3, TUNAR, TRAF2, SURF2, TRMT10C, EIF4A3, IFT57, DRD3, LEP, UBASH3B, ING2, RFXAP, SENP6, PLD4, NOL3, STX6, PIDD1, RHOA, PAX6, SPTBN5, KCNJ8, RGS14, DACT1, EDN3, PRKDC, PTEN, P2RY1, CXCL1, PTK2B, TMEM39A, SCN7A, IL13, SKI, GPR153, SMAP1, ITPR1, EDNRA, DVL1, MRFAP1, KCTD6, CPS1, HYCC1, GDF10, DSP, MAST2, SCN3B, SERPINF2, SGIP1, OR10W1, EGR3, FADS1, RIPK1, PYDC2, SMARCD3, PDE3B, SLC44A3, LARP6, DCHS1, PHC2, THTPA, RAPGEF6, SNRPD1, GAL, IL24, IL9R, DICER1, PAN2, KCNJ10, FAU, CRK, DEFB114, LYN, GIT1, LILRA5, ITGB1BP1, NEDD9, UPF1, DAG1, MECP2, SLC8A1, IST1, PELI3, FBF1, HOOK3, ZDHHC2, IL4, POTEI, TBC1D16, RNF144B, FOXA2, TLR2, GREM1, SOX17, ETFA, F3, PDZD7, DYRK1A, STK4, TGFBRAP1, RAB3B, CXCL12, TPTE, TTPA, HOXA9, EREG, WDFY1, OR6C74, THOC2, CYTL1, PARK7, NDUFB8, SULT1A2, COL6A3, RHO, ZCCHC8, LRRC43, TPSAB1, UMOD, PER1, VCAM1, CRAT, PRKCB, MT-CO2, PRKACA, CXCL10, MSL1, SLC4A10, KIF5C, STX2, TRIM58, COPS5, HSPA1A, KRT4, IPO7, SPECC1L, SSNA1, RNF6, RSU1, MAD2L2, OPRM1, TET1, TDO2, SLC5A2, SCTR, CTNND2, HPD, CYP26C1, GATA1, MAP2K4, HAUS1, TMEM231, FAM3D, SCAF1, TYK2, GJB5, ERBB3, EPN2, DCDC2C, NPTX1, DLX1, SRL, IFNG, ENPEP, GRIN1, KRT7, MAP3K12, KCTD8, GTF2H2, SEMA4G, WNK1, DHH, DSCAM, NMNAT3, NT5C1A, EXTL3, SLC46A1, SOCS3, PRKN, GPR183, SIDT2, DNAJC27, TRIM16, GBX2, GRP, CHD9, STAT3, HELB, ZEB2, PTPN2, SNAP25, EVI5L, RAPGEF3, SMARCB1, SCN8A, NMUR2, TBX21, PRR5, SLC24A2, MMP9, PANK3, LY6G6D, RNF167, CASP1, KLK5, MYBPC3, NUDCD2, PLCG1, TTLL9, NFASC, ITGA2B, RASAL3, PAG1, SEC16A, NIPBL, TRADD, HMX3, CHMP2B, LRRK2, GPS2, EEF1A2, SCAF4, CTSG

Column: peerj-13-20467-s006.xlsx-c5_go_v2023_2_Hs_symbols-Unnamed_364
Genes (483): PRKD1, SEPTIN1, LDLRAD4, HSPA8, RC3H1, NMRK1, SLC9A1, IRF1, PARP1, MT-CO3, INPP5F, HPS6, CRYL1, OTUD6B, SNRPD2, ZFP36, IQSEC2, PCK1, DMAP1, IGF1R, SCN1A, NEK1, FBXL2, TBC1D22A, MYO7A, OR6C75, PHC1, RHOA, IL17B, HJV, PROX1, ORAI1, PAN3, NDUFB9, FATE1, MCHR1, DHX36, HSPB6, GLE1, INHBA, OR10X1, CLNS1A, GJB6, SMARCC1, NAAA, DNM1L, MYCBP2, TNFSF4, FAM89B, STRN, DDX49, TRAF1, DPM2, DAD1, MAG, ENPP7, PDGFB, PLEKHA1, TNF, HYCC2, HIP1R, DUOX1, MAP3K13, TGFB1, SOX10, GJC2, SEMA5A, DAPK3, TRIOBP, HOXA11, MAPK12, NCK2, ZFP36L2, KIF6, VAMP3, FRK, EVL, RUFY3, NAE1, HAUS2, SOCS3, SLC46A1, SLC44A4, CSRP3, FZD10, THOC3, GATA4, SLC29A2, MAB21L1, NPPA, SLC7A11, CREB3L4, IGF2R, PRMT6, IL1A, GATA2, ELANE, ROS1, CTAGE15, PARP9, JADE1, PAIP1, COL6A5, SELENOS, EDA2R, FZD1, PRKCA, RAB12, HSPA1B, MAPK14, FCRL3, EVA1A, IFT54, FOXR2, PEX10, RFTN1, TCTN1, CHMP3, UGT1A1, LGALS9, TAS1R2, SCAF8, GJE1, OPN4, SPAG17, EGR4, NRXN1, HRNR, GPR137, OR4X2, FOXN4, PLCE1, NOP56, MINK1, PRKG2, COX5B, PGAM4, EDNRA, DDOST, FLVCR1, TBC1D2B, CXCL11, SLC5A3, TWIST1, MIGA1, DKK1, PKD2, STX4, KDR, COPZ1, SEMA4F, SERPINF1, CSDE1, MAP6, OTULIN, RPS27A, GABRA2, PRKCE, TRMT11, SNX27, CHEK1, PDLIM4, RPS9, RASGRP1, SLC24A3, NOS1, KRT18, GPR31, RAB5A, THNSL2, TREX1, FOXJ3, VCAM1, GABRG3, LARS1, TPSB2, SSX2IP, SIRT3, NR1H3, TMEM41B, WNK3, MYO6, THRA, OR5AU1, PPP1R1B, SLC46A2, MIF, PRNP, MTHFD1, EZH2, TKFC, TAB1, KCNH4, SRP54, EPN3, GDF15, SMARCE1, PTK2, NT5C1B, DTX4, CLXN, RAB33B, LIMCH1, GSTP1, PLD6, LOXL2, DERL2, SNRK, ITGB1, PIAS1, SERPINB8, HLA-DPA1, RAG1, VILL, SCN4A, CAT, ERBB4, SOAT1, ZNF598, DENND2C, STK3, IL4I1, DCDC2, LETM1, HOMER2, IFNL4, RHEB, RUBCN, GTF2A1, TLR3, FPR2, NUPR1, LRRC61, LSM11, GPR158, GPER1, MAPK8, EDNRB, LST1, ETFB, LARP1, SLC39A8, SYN3, DISC1, PRKCD, TRMT1, FBXO5, SSH1, PLAUR, TRAF6, UCP2, HELLS, KLHL25, GRB14, CTTN, TMEM102, SMAD3, FLCN, GINS1, UNC13D, CX3CL1, STXBP4, SCNN1B, PRKCZ, PRKACB, PTPRC, GPR149, KEAP1, IL12A, VNN1, EXOSC6, RBP5, KLRC1, RGS16, NPPC, SOX12, HLA-C, TICAM1, CROCC, S100A7, LEF1, MAP4K4, UCHL1, RGPD6, NRG1, SERPINB3, DYRK1B, FOXJ1, MEFV, STAT3, MBP, PSPH, PATZ1, RHOC, FGF8, ZFYVE16, PEX12, NOX1, SMAD1, PLCL2, CTSS, ID2, SPAG9, SGK3, INSRR, GCNT1, WNT5A, CTSF, ITGA3, DNASE1, FOLR1, TPTE2, GTF2H2C, GPR156, RELN, KANSL2, ZNF418, SPICE1, MFGE8, MASTL, IL4R, DCLRE1B, GKAP1, NASP, SNCA, PIH1D1, GLI2, PAX6, ISL1, KRT40, PDE4D, COPS5, RPA2, DST, NF1, EIF4G1, DNLZ, SEC16B, NODAL, PTPN22, RFC5, OR11G2, CXCL10, NUDCD3, DDRGK1, RIPK2, PDCD6, RAC2, MALT1, NOTUM, IRAK3, SIN3B, MBNL3, DYNC1LI2, CYP27A1, GJB5, SCAF11, DDR2, KCNJ8, WNK4, TCF12, NLRP6, ITGB3, KLK7, LY6H, FADD, GK2, FLNA, NKD1, CLIP3, SYNJ2, PQBP1, RAPGEF4, GRID2, DBH, MEF2C, HOATZ, DYNC1H1, ROBO2, TRIM6, SOX4, RAB3D, SCD, SULT1A3, KCNE2, KIF3B, GALR1, RNF175, IL26, GPR35, LILRA5, MMP14, INSIG1, EFNA1, TRIM32, EREG, RAPGEFL1, OR5P2, MAPK9, P2RY2, GSK3A, KLF5, TMOD1, RAD51, HOXA5, MTCL2, ITPR2, SLC30A9, HYAL3, SFRP1, MYC, CYFIP1, MS4A3, DEFB130A, KCTD9, KCTD13, SLC36A3, POTEJ, TTBK2, NEDD4L, OR5D18, INAVA, SCN9A, SYF2, SMAD7, PRCP, GARIN5A, PHACTR1, KAT5, DNMT3L, SLC16A3, IGF1, MMRN2, IFI16, HES4, TVP23A, TNFSF12, STX7, HPDL, NFKBIZ, MDK, HHEX, MFRP, MRPL28, P2RY6, TUBGCP2, HOXB13, NFATC4, NPAP1, MSL2, OGDHL, IKZF5, PRKRA, PANK4, FTH1, ERN1, GPSM3, DCAF12, CYLD, VPS54, TRIM46, LBH, IL15, PTPRS, STK10, EIF2AK2, FADS2, RAD50, HM13, PAX8, GNL1, LRP4, GRIN2A, HRC, PIN1, KRT71, TF, RIOX2, MMP12, H2AC4, PYDC5, DYNLRB1, SORBS2

Column: peerj-13-20467-s006.xlsx-c5_go_v2023_2_Hs_symbols-Unnamed_365
Genes (479): DYNLL1, NEK2, KCNK3, RHOG, NAT10, HSD17B10, SCD5, STK11, SPIN1, SMOC2, GLG1, MAP6, UBASH3B, EXOSC10, SNX10, TP53, SEH1L, UGT1A7, LCE1A, WNT3A, NPAS2, HOXA10, FAIM, IRS1, SOD1, THOC5, PDE4DIP, OR10Z1, PSEN1, SCN4B, SAE1, OR5P3, NGF, PAN2, SOX7, ITPKA, IL18, DDB1, PDGFRA, GJB6, PPP1R9B, SIRT1, GLI1, PRND, INSIG2, SOX2, CX3CR1, PDPK1, GPR137B, NPRL2, SEMA4D, NKX2-5, TMPRSS2, GRIN2B, NANOGP8, SCARB2, PAPSS1, DDX1, HYDIN, TNFRSF11A, OR6C76, SMAD2, PEX12, ESPL1, PLCG2, TVP23B, FLNA, SOX13, IGF2BP1, OGG1, NOTCH3, LYN, KIF7, HMGCR, HOXB7, PRKD2, TSKU, PINK1, TRIM65, TTC8, HLA-A, DDX5, LIMK2, CTSG, PARN, PYHIN1, GPR157, PDXP, COX6B1, MMP9, SCNN1A, SULT1A4, RFNG, XIAP, STK4, PLD6, SMAD3, MILR1, TBC1D3, SYNDIG1, DCAF12L1, HOXA13, HES5, DUOX2, MCM8, TNKS, TNFSF9, STAT5B, GRB2, TFAP2B, ZFP36L1, OR5F1, PTPRT, CHMP4A, RGS17, PINX1, DHX37, RLIM, ITGB4, SULF1, MAML1, CYRIB, PRL, UMODL1, SERPINB4, NLRX1, RAD17, VAMP4, MAPK14, TNF, KLRC2, IL4R, RIF1, PLK2, ERP29, HSP90AA1, GTPBP1, DDRGK1, PARG, DNAJA1, HNRNPU, GSK3B, SEMA4G, EMP2, GCNT3, FN3K, RPSA, MT-CYB, NT5C2, NRM, DOCK7, OR5B12, TYW2, RORA, TAS1R3, DNM2, TRAIP, GPR32, DCDC2, TRPC5, MSL3, KCNE3, PHC2, OGT, IL17C, RHOBTB3, GPIHBP1, INPP5J, LYSET, MEGF10, CLRN1, RAB3GAP1, RIMOC1, SCIN, SNX6, DENND4C, TICAM1, SCO2, KRT5, TRMT10A, IL10RA, RUFY1, INSM1, PHOX2B, HIC1, SPAG6, HAUS3, IGF2, DPM3, CST11, HLA-DPB1, DNASE1L3, NRP1, CXCL11, F11R, IFNLR1, HSPB1, IP6K2, STARD9, FOLR2, GATA6, FBXO9, UNC93B1, MAP3K4, MTHFD1L, SORT1, PSEN2, MPZL1, LRRFIP1, CTAGE4, GAD2, NRXN2, EHF, IL12B, FECH, EXT1, TREM2, TKFC, RAD51AP1, NPR1, EDF1, IL10, OPN5, EREG, KLRC4-KLRK1, COL6A6, ZYG11B, NMRK2, TGFB2, IRF4, KHDC3L, LILRB1, DENND2D, GET4, GTF2A2, RASGEF1A, THY1, FBXL4, LEF1, SH3BP1, KAT6A, PXK, GLI3, NAPEPLD, CTSV, HOOK1, WAS, TRPC4AP, KLHDC1, EFHB, KLF6, MYLIP, SMO, IL2RA, GPR17, MYF5, MSN, SPART, HELQ, KMO, TIGAR, PAWR, SH3PXD2B, CSGALNACT1, P2RY4, CUL3, INPP5D, SERPINB9, OTUD7A, SEMA5B, DYRK1A, GPR37, PRRT2, LARP1B, WNT5A, LIF, KDM1A, SUMO4, RPS6KA1, OR11H1, LATS2, FST, TUBGCP3, RAPGEF5, GPX4, KRT72, IFI35, LARS2, GPX1, TKTL1, NR1H4, KANSL3, TCF15, STX8, URI1, GATA3, SOAT2, GABRP, H2AC6, SMARCC2, TAB2, EIF4G2, SNRPD3, IFI16, RARA, FMNL3, LRRC26, SFRP1, FLOT2, PGD, FGF9, RHOD, MAP2K5, NFATC1, CAV1, KIF5C, SRPRA, HSPA8, PDX1, NDUFC1, DLG1, TAFAZZIN, DYNLRB2, ETFBKMT, EXOSC7, SLC44A5, OR51A2, PGAM5, ZNRF1, STX11, FOXJ2, GJB7, RAD51B, FOXS1, GTF2H2C_2, PNLIP, MAPT, ZNF385A, PASD1, PTGS2, MGAT1, CRYAB, NOS1AP, IRGM, VIM, ITGA4, RNF125, TLR4, DSTYK, SCN1B, RAB13, GNL2, GJD3, PTPN23, PMS1, GALR2, EDNRB, JTB, SIRT4, DISP3, SLC46A2, CMKLR1, ITGAM, DBN1, EPS15, MYO7A, DYRK2, PRKCB, RASSF5, RAC1, MRPL3, GINS3, CORO1A, NCKAP1, GJC3, LHX1, RPA4, CREBZF, HPGD, SORBS1, ORAI2, CHEK2, PCK1, NT5C, FBLN1, GLI2, KIT, PDLIM5, TRAF2, MMP13, PRKRA, HTRA2, NOS2, RAB7A, PRPF19, MAPK8IP1, MIGA2, FOXO4, SLC5A4, PTK7, UBE2B, SH3PXD2A, SLC24A4, MME, HOXD13, SCAF8, DEFB130B, TRIM33, MACROH2A1, IL5RA, TH, LRP5, TUSC3, CRYM, HSPD1, FXR1, DERL3, CLN3, ITPR3, SLC29A4, COPZ2, HFE, LSM14A, MAGI3, PITHD1, ENTR1, SMC1A, OXSR1, GAS6, MAPK8, MECP2, MGP, SLC9A5, GNL3L, EIF2AK4, NFIB, WNT3, MAPK15, DALRD3, CYP27B1, SMCR8, FZD3, RACK1, SEPTIN9, METTL21C, TAB1, FOXK1, MGRN1, SLC16A7, RNF180, MYPN, SLC36A4, DCTN1, SLC46A3, FZD2, VSIG4, RGPD8, PKD2L1, IDH1, IER3IP1, RC3H2, EGF, SSH2, CXCL12, PRKCA, DONSON, METRN, RBP7, KCNH5, DUSP1, FBXW8, PRG2, ISG15, TPSD1, TBC1D22B, PCDH17, IL1B, PRKD1, MEIS1

Column: peerj-13-20467-s006.xlsx-c5_go_v2023_2_Hs_symbols-Unnamed_366
Genes (469): TOM1L1, PLEC, IFNA1, KLHL17, PHC3, PENK, NT5C3B, HLA-B, TLR2, KANK2, RGS18, FER, RELCH, SMPDL3B, PAN3, STK16, MESD, RAB26, PRORP, CYP27C1, DIAPH2, PPIA, MTA1, GRIN2C, TGFB1, HSF1, NGFR, PARP1, ESR1, SLK, IL12A, FOXC1, LRP6, DAB2IP, SRPRB, MYO10, DCSTAMP, RPS19, GLIPR1L1, SOCS1, SEPTIN1, RPL26, TRPV2, SLC5A5, MAPK8IP1, PELI1, MRPL30, UGT1A8, TRMT10B, MCM9, SCP2, METRNL, MYF6, TREM2, TLR9, HIC2, EVL, SCNM1, EZR, PRG3, DYRK3, NPM1, NCF1, SCN2B, EEF2K, TKFC, TLR5, SCNN1B, MST1R, KRT73, SAR1A, COX7A1, NFATC4, GCNT4, NNMT, CXCL13, FOS, PEX2, RIN3, HOMER2, HSPD1, HSPH1, NOS3, GJA1, SMPD1, SIRT6, SOX4, DDIT3, DYNLT1, GRAMD4, PDGFRB, LYAR, RNF135, SOX3, MAD1L1, MNMIP1, ITGA5, SOX9, MMP1, ETFDH, CSGALNACT2, NFE2L1, GPR158, MT3, DAO, PRKCE, KYNU, CX3CL1, PGK1, SUN1, TP63, GPSM1, KCNH6, ENG, OR11H12, IRF7, PCK2, RGS7, SEMA6A, CLOCK, SYK, NDUFC2, RAD51B, FEZ1, FOXL2, ISG15, RAB11FIP2, MAPK3, ITGAV, MMRN1, CUL4B, KIF14, HYLS1, GTF2F1, EP400, PAX2, NBN, P4HB, OTC, SULF2, INPP5K, DCAF12L2, SORCS3, PRKN, LEFTY1, SERP1, SLC24A5, CRLS1, PPP2R1A, KAT7, FGFBP1, KCNMB1, NCKAP1L, PPARG, CORO1A, OMA1, TSPAN12, IFNW1, NT5C1A, RAP1GAP2, IL33, XBP1, KLF2, LMO4, KAT14, COL7A1, ZPBP, PRPSAP2, TUBGCP4, EIF4E, NR2F2, FOXP1, TGFBR1, TEK, IDH2, SMAD4, RPS6KA3, CYTH1, DENND3, NPHS1, ERN1, HOXA3, IGFBP1, MYRIP, IL2, SULT1B1, TUBB4A, PPP1R12A, DUSP10, NPR2, FZD4, EGFR, SOD2, MAPK8IP2, IL17D, EIF4G3, NMI, SLC16A8, STX19, MTHFR, XRCC5, ORAI3, RAB4A, GJC1, PCSK9, ITGB2, P3H1, EXOSC8, WNT3A, EPHA4, GLI3, LPCAT3, CPEB4, SOX6, DNM3, VPS25, GAL, FZD3, HOXA11, MIXL1, CTAGE6, SMG1, GLI1, TM7SF2, KLF7, TMEM108, NPSR1, DTNB, TACR1, WDR83, CSAG1, KRT6A, SYNGR1, PTCH1, HAUS4, LARP4, TAOK2, USF1, OTUD7B, GALR3, FUS, PKD1, ROBO2, ITPKB, KCNE4, TRIM34, GLRA1, HES6, CBFA2T3, SEMA5A, DUOXA2, RFX3, EDN1, TNFAIP6, DCTN2, EXT2, INS, UBTFL1, CNN2, UBE2J1, DYNLT3, DDX11, RAB3A, CRYZ, SPHK1, LYPD1, TRMT13, GFER, HUWE1, MAPK15, GZMB, TRIM68, RELB, PIWIL1, RIPK2, CHMP4B, SMARCD1, SFRP2, HR, SERPINB5, TAF5L, PRNP, NKX6-1, DLG4, PTH, PRKX, FADS3, PEBP1, PAPSS2, CTSH, TMPRSS4, SELENON, TAMM41, DGAT1, HOXC11, IRS2, H2AC7, NR1I2, FBXW11, HORMAD1, LRRC38, UBLCP1, ZFP36L2, PNPLA2, PSRC1, DERL1, PSMD14, OR5B17, LILRA5, RUNX1, SORL1, VSIR, MAPT, GSN, FMN2, RNF185, THOC6, TIRAP, DNASE2, GRIA1, FAM20C, EIF2AK3, MLH1, SCN5A, HSPA8, FBN1, GPN1, MIB1, HMGB1, RAB17, LHX2, SH3PXD2B, F2, NEK3, FTHL17, DNAJA3, PKLR, PCLO, MAK, RAD50, IGSF9, OR5T1, GBA1, WASF1, SUFU, GABRQ, TCF21, HPSE, DPP4, NSF, SMYD1, GATA2, LZTS2, KLRK1, DOT1L, METTL1, SLC47A1, ITPKA, TRAF3, SERPINA1, TF, GLMN, OR11A1, DECR1, PDZK1, XRN1, SLC2A1, IFIH1, PBRM1, TSG101, LCE1B, IFNG, TBC1D24, HLA-DQA1, RAD51C, MAU2, UNG, JAGN1, SPOUT1, LGALS4, MEIS2, RASGEF1B, HEMK1, MAP3K5, IL6, FOXK2, DIXDC1, SIX4, EGF, DCN, RAPGEF6, GNAI2, KLHDC10, GPLD1, INSM2, GPATCH1, NAV2, NGEF, GREB1L, OR6F1, PITHD1, TNFRSF13C, SCARF2, FN1, DOP1A, SMAD3, PICALM, TNIP2, KIF9, MR1, IQGAP1, CXCL12, RALA, GJD2, PTN, KLRC3, FXR2, RABGEF1, LYSMD3, EEA1, NUTF2, GYG1, DAB2, SLC37A3, SPAM1, IL13, NIN, GATA5, PHACTR4, GPR37L1, FLRT2, IL15, TREX1, SMC2, TPSG1, TVP23C, PMS2, PTK2B, OR51A4, OSR1, KDM6A, SSH3, NTRK1, CHKA, MAP2K3, SBF2, FCER1G, IL1B, GSTM2, PATL1, PTPN6, CST3, SERPINC1, SOX11, RC3H1, RPSA2, STAU1, PRKCD, VAMP7, SNRPE, CLTRN, PDLIM7, HTATIP2, HPGD, ZNRF2, LCK, EQTN, RIGI, RASAL3

Column: peerj-13-20467-s006.xlsx-c5_go_v2023_2_Hs_symbols-Unnamed_367
Genes (475): GLI2, GNA12, GALNS, ETAA1, PER1, SCN7A, MYL1, FADS6, RASGRP1, IL15, TGFBR2, STAU2, MMP14, RAB4B, KDM6B, PSME4, ERBB2, NOS1, OTOP1, MAP3K7, SORT1, UBE2Q1, IRF1, KLHDC2, CYTH2, RAC1, OR5B2, SCN3B, CNR2, PDXP, IFI16, IFT122, FBN2, LRP8, SCNN1D, NT5C1B, CSNK1D, SDC4, NOTCH1, SESN2, DYNLT2, GLRA1, HLA-DQA2, OR6J1, DEFB4A, MRPL32, LIMD1, OSR2, GDF11, PROX1, PPT1, ENPP1, CSF1R, SMARCD2, DDX39B, SUMO1, TWF1, SYNJ2BP, PCK1, MOV10, CRYZL1, HSP90AA1, DAB2IP, IRAK3, SPANXB1, PCSK9, MMP10, HOXD13, NPPA, ITPR1, OTULIN, RNF186, GPKOW, KCNH7, SERPINB6, FOXN1, PRDX2, UGDH, EDN2, SPHK2, MSTN, IL6R, JAK1, IL15RA, RTN4R, PTPRC, OR11G2, GPR4, IP6K1, CST7, MAP4K4, RB1, MTA2, MS4A1, SPEF1, PTPN3, TAL1, RIF1, SH3KBP1, KLF4, STK38L, H1-0, GRHL2, MAP2K6, EFHC2, RAP1GDS1, DNAJB6, MYADM, ITGA6, EPB41, DDX17, SNAP25, GNA13, CUL7, CHKB, MAPK8IP3, SEMA5B, STX1A, MFN2, LARP4B, CXCL14, RPUSD1, SEPTIN5, PLSCR3, MAPT, EZH2, P2RX7, RIPK3, HSPG2, DNMBP, SNAI2, KAT2A, SMPD4, HOXA10, TOX, SMAD5, PASK, NPAS4, TUBGCP5, JAM3, TRIL, LEMD3, PDCD1, PARG, TNFRSF14, GJC2, SUN2, PSEN1, SMAD4, NPTN, DPF1, FOSB, HMOX2, MKS1, PPP1R9A, SET, FDXR, NPR3, EEF2K, RASGEF1C, GJD3, RC3H2, SLC30A9, SEMA6B, TLR4, PHF10, DCAF13, USO1, PHF1, PCM1, PRNP, SHROOM1, PGK2, GPR55, SHH, SLC4A1, TXNIP, TCF3, PTPN11, IGFBP3, KATNBL1, IGBP1, HAUS5, RALB, NGF, SMC3, DLG5, JAG1, HYAL2, UNK, RAD51, XDH, EPC1, TNFRSF11A, HSD11B2, SPRR3, CTSK, DKKL1, NPNT, XRCC6, IL17F, WARS1, TNF, CMA1, MIB2, FZD1, NCK1, VTCN1, TOM1L2, FTL, GABRR1, DAP, KCNE5, PRMT5, DDX3X, NDUFS1, EGLN2, OCLN, MAD2L1, HTR2B, ZHX2, OMA1, REN, SERPINA10, RAB3GAP1, CTAGE8, RMC1, FCGR1A, LRP4, TLR3, GPR33, TSPO, EIF5A, GH1, KCNMB4, NR1I3, GATA6, IDI1, KIF18A, NHERF1, DDIT3, LRRC52, TAT, GSTO1, SLC16A1, DYRK4, DERL2, SOX9, OR11H2, SCAMP1, TMBIM6, SRD5A1, RAB27B, OR51A7, NALCN, FERMT2, SOX10, OPHN1, THEM5, SP3, LPL, SULT1C3, HES7, EIF4ENIF1, RAB7B, IFNA10, LHX3, HSP90AB1, HERC2, FOLR1, TRMT10C, MKLN1, SLC38A7, ISG15, IL12B, DCT, IQGAP2, PRKCI, DTNBP1, HSD11B1, PLCB1, RNF185, TAOK3, DUSP1, SPN, NDC80, LEO1, ZNRF3, OR5T2, RGS2, OR5H1, CXCL13, GRIN2B, IQGAP3, KMO, COL8A1, NOD1, PRRX1, F3, EXTL1, HLA-C, MIMS2, KAT2B, DGAT2, RAB29, OXA1L, EXOSC9, TKTL1, FYN, PRKCQ, TTC8, DENND4A, SETD3, FUT1, MTMR2, MFSD2A, HIF1A, STAG1, SYNGR2, MDK, CRY1, ITGB1BP1, NME6, IL6ST, NBN, MYO3A, MACROH2A1, FOXJ1, PARK7, GTF2F2, LDHA, PIWIL2, THOC7, ZC3H12A, STK17A, UMODL1, IGF1, STING1, TLR6, FZD4, DECR2, FLT1, ESM1, TRABD2A, MAPK4, RHOA, NSG1, SNRPF, HAAO, DKK1, TPI1, ETNK1, COX7A2L, MTDH, PTK2B, PKD1, RNF213, IRS4, TRIM71, RPS27L, FZD5, TPD52L1, JPH1, METTL14, ZPBP2, WASF2, CORO1C, IL4, GPN2, GRIN2D, KIFC1, SAR1B, PPP3CB, TGFB1I1, PDGFRL, CYP2A13, HOXA5, PNPLA4, RAPGEFL1, SLC5A6, FSTL1, MAP2K1, PARD6A, PTN, PAX6, PKD2, MIA, GABPA, NDEL1, TF, HOXA13, PLA2G10, IL2, SLC25A23, GATA3, FGFR2, DYRK1B, KLF8, RUNX2, TBC1D2B, MALL, FEZ2, LCE1C, RFX4, SLC17A1, WAS, H2AC8, IL1RAPL1, INPPL1, NFKB1, HOOK1, F11R, SNCA, PHB1, SORBS2, RIPOR2, RPTOR, H3-3A, DCTN3, EPRS1, NINJ1, MYH6, CLTCL1, DOP1B, PATL2, DUSP19, GCGR, WNT5A, NT5E, PRKD1, GPR15LG, SLC47A2, GNG7, DAG1, NACA, GPX1, KRT74, IL4I1, SERPINE1, TRIM35, SOX15, PIK3CA, ROCK1, MAPK3, MAX, CRADD, GREM1, GCLC, SH3YL1, TRIB2, VCPIP1, KPNA1, FOXL1, MAP1B, SDE2, TRMT1L, TRAF5, KRT6B, MASTL, RAD51C, GLRA2, NIPBL, LILRB4, DNM1L, SLC2A13, NRG1, TAP2, KLRC4, CBR1, IFNA2, TMEM14B, IDO1, TFRC, PADI2, NEK4

Column: peerj-13-20467-s006.xlsx-c5_go_v2023_2_Hs_symbols-Unnamed_368
Genes (483): SYK, IFI27, NR2C1, FUCA1, FECH, TBC1D3, RAD51D, ZBTB7B, SGPL1, DOC2A, IL6ST, NPNT, PHF13, GML, MICOS10-NBL1, RACK1, OR51B2, PC, DUOX1, PARN, COL8A2, NTF3, JAK2, PTPRG, NEFH, SMAD6, GATA4, SHC1, DDAH1, CBR4, SYNGR3, CREB1, CSPG4, MMP11, NKX2-5, CTAGE9, GDF7, MAP3K5, SLC38A9, GARS1, PBX1, XBP1, RNF152, SLC4A1, PTCD1, SPATA16, TACR1, EIF5A2, OR5H14, FADD, ZNRF4, TTLL5, JPH2, LRCH4, RALB, TBC1D24, EFHD1, DLD, FZD1, VPS51, PGR, ISLR2, SNX4, CSF3, RAD51AP1, SULT1C4, UGCG, HTT, RASA2, RARG, ISL1, SEMA6C, LRP8, DAPK1, TOPBP1, STK17B, CYCS, DLG4, HTRA2, HINFP, PTTG1, PKIA, PXN, ECT2, SUN3, IKBKB, IDI2, SMARCA1, THBS1, KLHDC3, NEK6, DYNLT3, EDN3, TLR6, SCAMP2, WNT10B, TINF2, WNT7A, GRID2, DDR1, SOCS1, MT3, ZPR1, SIN3A, MLX, ZBP1, IFT140, UPB1, MMP2, IGFBP4, SERPINA11, GABRA5, OR5T3, FHDC1, SHROOM2, GBA1, PRRT2, ITSN1, ETS1, LARP6, RNF168, SLC2A2, DGAT2L6, CXCL2, TRIM36, FOXA2, IRF2, FHL2, FCGR2B, KRT75, SMARCD3, HSPA8, STK11, SMC4, LGMN, SPAG9, GPS1, ITGA7, PLAT, GABRR2, NINJ2, OR5B21, SOX17, PSEN1, NGFR, RNASE2, RTN4RL1, RSF1, RGS20, SRC, NT5E, RFX8, LMO3, MACROH2A2, ENPP2, RNF31, SGO1, MRTO4, SPIN1, NALF1, DUSP16, JUP, WASHC1, GP6, HFM1, GATA1, MTMR14, HLA-DQB1, RBBP8, FAH, LHX5, TRIM6, DERL1, PRKCQ, SPI1, IFFO1, TUBGCP6, ROCK2, RETN, HPN, SEC16B, PDCD2, LRRC55, RAET1E, CST9, PAFAH1B1, IRAK1, MARK2, GLRA3, HSD17B2, GPN3, EREG, FRMPD2, P3H1, GPR68, PLEKHG4, LDHAL6A, CTSL, NUMB, F2RL1, FUZ, PCBP4, CNTN2, RUNX3, NKX3-1, IFNA13, PPP6C, NT5M, POMC, PRUNE1, ERAP1, MLEC, PDCD1LG2, RNF123, DEDD2, GJC3, SNRPG, MYH7, GDF5, DCTN4, ETNK2, MSH2, IRF2BP2, CMKLR1, CHORDC1, RPTOR, NPTN, TTBK1, HOXA11, RAB39B, TRAF6, CXCL16, EXTL2, MAD2L1BP, MTPN, GPR160, PIK3R1, MYF5, GABPA, EPHB2, TFR2, IL6, GRHL3, SMC1A, CYTH3, FOSL1, HLA-DPA1, TNFRSF14, NPY, PDIK1L, SHANK1, NDUFS2, SERPINE2, EXT1, KCNH2, RAB5A, KEAP1, TPK1, KAT5, RNF187, EIF4A3, HP, DERL3, RPUSD2, FBP1, ESR1, RHBDD3, IL12RB1, KLF5, METTL15, SDCBP, TCIM, DDX5, DAPL1, SRD5A2, MAPT, PGLS, OR6K2, PMAIP1, OPA1, KCNN1, TRMT2A, OTOL1, HOXA9, PDE3A, MAPK12, NOG, PHB1, SOD2, LCE1D, WASF3, PRKAA1, SMARCA2, IL11, MAP10, IL4R, SCN8A, OS9, KLRC4-KLRK1, FTMT, LRPAP1, GTSF1, GLI3, SOS1, HSD11B1L, IL7, TRIM27, SLC25A25, GRIPAP1, MAN1A1, SPARCL1, GZMB, XCL1, OR11H1, ZNF16, PPP1R9B, DPY30, GNA13, SUCLG2, DENND4B, NACA2, GNAQ, MEA1, PHB2, RHOH, COX7B, DLGAP5, SPTA1, CLTRN, PIAS1, FZD6, HSP90AB1, TARDBP, MAPKAPK2, MBD1, KAT2B, KIF18B, H3-3B, TLR7, PRKCZ, TWF2, PSG9, GH2, PTPRK, SCNN1G, PDZD11, GPR65, RELA, HOOK2, GTF2I, MKNK1, GRIN2A, STAG2, KIFC2, NCAPD2, IL17RA, VAMP2, FOXN4, MAP2K2, PARP1, TGFB2, PASK, PLCG2, MRPL33, SNTA1, SP3, SGCA, RASGRF1, IRAK4, PEF1, CYP2A6, MTA3, ICE1, HOXA7, EBAG9, FGF1, GFRA1, TMC1, STX2, NEK10, TP53BP1, SLC17A2, TRABD2B, GLRB, IL18, SERPINB7, DUSP10, KLF9, IL20, CSF1R, SLC16A10, SPOCK1, TGFBRAP1, TCF4, EIF3H, PIWIL3, FOXL2, KPTN, PRR5L, MKKS, SLC4A10, MID2, CORO7, SNTG1, IL1B, UGGT1, GPR55, OTOP2, MAP2K7, DNAJC3, UCN3, HESX1, GJD4, PRKD2, LHCGR, NR1H2, OR11H4, ODAM, TBX21, MFSD2A, MAP4K2, URI1, TRIM8, CRY2, EPC2, TMEM150A, PRKCA, RTN4, MYO3B, OTULINL, SEMA6A, LIN28A, HAUS6, SVIL, DDX3X, SCN4A, MDFI, DPF2, KCNH8, NCKIPSD, MAPK6, DAP3, PTPRF, GRIN3A, DEPDC1B, TNFRSF18, FAXDC2, KRT6C, CUX1, ITGB3, DOCK8, SLC5A7, TPT1, HAMP, E2F1, TRMT11, EIF5A, SETX, RAB33B, SOX11, NT5C2, FLT4, TP53, CHMP4C, INS, RAP1B, TNR, NOD2, OXCT1, H2AJ, NOS2, IQCB1, KRT6A, PDCD10, PTH, PTPN6, EIF4G1, MMP14, DCAF15, NPC1, IFNB1, IQSEC1, MYL10
